Gene lists read by software from the paper's tables and supplementary files (Rummagene). Names were converted to human gene symbols, whatever the organism studied; row order is not kept.

Genes (7): NANOG, NR4A3, POU5F1, RUNX2, SOX2, VEGFA, ZBTB16
Column: SCI2016-2056416.nxml--Primer_name
Caption: a reference gene. All primers used were from Life Technologies and are reported in **Table 1**  Primers usedhGAPDHOCT4SOX2NANOGBONE SIALOPROTEIN 2ALKALINE PHOSPHATASEOSTEOCALCINSTANNIOCALCIN 1ZBTB16NR4A3RUNX2VEGFA

Paper: PMC4736970
